Paper: PMC10847685
Gene lists read by software from the paper's tables and supplementary files (Rummagene). Names were converted to human gene symbols, whatever the organism studied; row order is not kept.

Column: main.nxml-Table_2-Genes
Genes (11): AOX1, ATG10, CDKN2B, CREB3L1, CYP11A1, GAPDH, HSD3B1, IGF1R, TGFB2, TYR, WNT6
